Paper: PMC10704733
Gene lists read by software from the paper's tables and supplementary files (Rummagene). Names were converted to human gene symbols, whatever the organism studied; row order is not kept.

Column: 12917_2023_Article_3838.nxml--Gene_name
Caption: related to the inflammatory response, with a higher differential fold of differential proteins (Table **1**)  Differentially expressed proteins in the complement and coagulation cascades pathwayFGG--FGAITGADFGBF13A1C8BC3SERPINB2C5F2C1SSERPINF2C4APLGCFDLOC419851CFHLOC428593KNG1C7SERPINC1MBLC8APROS1F8
Genes (23): KNG1, C4A, MBL2, SERPINB2, C8B, SERPINC1, CFH, SERPINF2, C8A, C5, F2, C1S, F13A1, FGB, CFD, PLG, C7, F8, C3, FGA, PROS1, ITGAD, FGG
